Paper: PMC12289971
Gene lists read by software from the paper's tables and supplementary files (Rummagene). Names were converted to human gene symbols, whatever the organism studied; row order is not kept.

Column: 41523_2025_799_MOESM1_ESM.docx-0-Gene_symbol
Genes (151): CXCL10, CFD, PSMB9, ZAP70, CD38, MARCO, CD7, CD79B, BCL2, CD36, IKBKB, CD3E, DMBT1, HLA-DOB, TNFRSF17, PPARG, IL15, PAX5, PDCD1, CEBPB, LAMP2, IL12RB2, CD96, PDCD1LG2, CX3CL1, GPI, NFATC4, CCL5, IL2RG, CXCL16, IGF1R, LCK, SH2B2, PRF1, IRF4, CD48, TLR1, IL32, TAP1, HLA-B, CD74, MUC1, TCF7, PLAUR, IL12RB1, CTSW, CSF2RB, CMA1, CCR5, RRAD, SIGIRR, CD274, CD6, IFNAR2, IDO1, TAP2, CD180, CD3G, CD3D, TNFRSF11A, CD8A, TNFSF11, TNFSF13B, PRKCD, TNF, IL36R, GZMA, SLAMF6, VCAM1, CX3CR1, CD44, CD79A, TNFRSF13B, FOXJ1, TLR6, CXCL5, ICOS, LTB, JAK3, SPA17, CTLA4, TNFAIP3, APP, POU2AF1, IL2RA, CXCL11, MS4A2, LTA, CD247, ITGB4, ST6GAL1, MFGE8, TTK, CD19, CEACAM6, IKBKE, ISG20, RELB, ITK, SLAMF7, TNFRSF10C, GZMB, CCL8, FOXP3, PTPRC, CXCL9, RIPK2, GATA3, LAG3, HLA-A, IL34, IRAK1, CXCL14, C4B, LAMP3, LYN, ICAM1, BMI1, ALCAM, SELL, CD37, CD8B, TNFRSF9, IL6ST, TPSAB1, LY9, SYT17, TLR10, SH2D1A, PRAME, IL21R, PVR, CD83, CDK1, FCER1A, POLR1G, CD27, CXCR6, DUSP4, AMBP, IL1A, TIGIT, IL7R, CFB, NLRC5, RUNX3, CCL20, HLA-C, GNLY, CXCR3, CDH5

Column: 41523_2025_799_MOESM1_ESM.docx-1-Gene_symbol
Genes (94): HMGB1, MEFV, IFNA7, C8A, CCL11, DDX43, BID, MYD88, IFNB1, ITGA2B, CXCL2, SYT17, KIR3DL2, ATG12, CCL26, IGLL1, SSX4, C5, CD44, BAGE, IL5RA, SPACA3, FUT5, NCR1, CCL1, IRGM, GATA3, SYCP1, CCL15, CCL25, MAGEB2, GAGE1, DUSP4, S100A12, CXCR1, ICAM4, SPA17, KIR3DL1, IL22RA1, BMI1, SPINK5, MAGEA1, FOS, IL11, IL5, S100A8, STAT3, RAG1, PTGDR2, IL1RAPL2, FPR2, CXCR2, TNFRSF1B, IL17F, IL27, CD55, IFNA1, SPANXB1, CCR3, TNFAIP3, CCL16, ARG1, IFNL2, CCR9, IFNA8, C9, CD1C, SSX1, PRM1, NCAM1, TNFRSF10C, CASP10, TP53, IL22, CRP, IL3, PMCH, IL25, MAGEA12, CD8A, PRKCE, CCL20, IFNA17, AMBP, CCL5, IL2, LTK, IL12B, CD160, CD47, SH2D1B, IRF3, IFNA2, TNFRSF11B

Column: 41523_2025_799_MOESM1_ESM.docx-2-Gene_symbol
Genes (122): CD160, FUT5, MICB, PRAME, THBD, ATM, CASP10, CXCL2, NRP1, RAG1, GAGE1, SERPINB2, ANXA1, FOS, IFNA17, IL5RA, CCR9, BID, MARCO, LTA, CXCL3, KIR3DL2, IL25, CDH5, IL17F, CD209, CD1E, CXCL6, TXNIP, TTK, C8A, ULBP2, NCR1, CTSL, IL2, ICAM4, XCL2, PMCH, BAGE, CD36, MAGEB2, HLA-G, C8B, BCL6, F13A1, MAGEA3, ROPN1, MRC1, SSX4, NCAM1, FCGR2B, ICAM1, FOXP3, C1R, FUT7, CXCL12, SH2D1B, IFNA2, IL3, CCL15, LCN2, FCGR2A, SPACA3, SH2B2, CD70, SAA1, CDK1, IRGM, IL5, STAT5B, C6, IFNA7, CAMP, IL22, SSX1, PBK, CCR4, IFNB1, LTK, C3, KIR3DL1, KLRD1, IL21, IFNA1, PTGDR2, SELPLG, CCL13, IFNL2, SPANXB1, DPP4, ITGA2B, MAGEC1, XCR1, DDX43, MEFV, CT45A1, CCR3, CCL25, IL23R, ARG1, EGR1, CCL14, CMKLR1, MNX1, IL1A, RRAD, IFNA8, CLU, CD163, AIRE, CEACAM8, IL1RAPL2, CCL2, PPARG, IL1B, CFD, S100B, IL12B, PRM1, IL11, IRAK2, C9
